Source: Rummagene, which extracts columns of genes from supplementary tables. Genes are given as human symbols even where the study used another organism, and not in the table's order.

Genes (1640): AASDHPPT, ABCB10, ABCC10, ABCC5, ABHD14B, ABI1, ABR, ABT1, ACADVL, ACER2, ACP1, ACSS2, ACTA2, ACTB, ACTG1, ACTR1A, ACVR1B, ACVR2A, ADAM12, ADAM15, ADAMTS12, ADAMTS5, ADCY1, ADCY9, ADGRG1, ADIPOR1, ADPRH, ADRB2, ADRM1, ADSS2, AEN, AGAP3, AGO3, AHR, AKAP10, AKAP5, AKAP8, AKR1A1, ALCAM, ALDH1L2, ALG3, ALG8, ALOX5, ALX1, AMMECR1L, AMOT, AMOTL1, ANAPC13, ANKFY1, ANKMY2, ANKRD27, ANKRD46, ANKRD49, ANKRD52, ANXA7, AP1M1, AP2A1, AP2B1, AP3B1, AP3M1, AP3S2, AP5M1, APAF1, APH1A, APMAP, APOBEC3C, APP, AR, ARF1, ARF3, ARF4, ARF6, ARHGAP17, ARHGAP18, ARHGAP19, ARHGAP28, ARHGAP31, ARHGEF1, ARHGEF17, ARHGEF2, ARHGEF28, ARHGEF40, ARID1A, ARID1B, ARID3A, ARID3B, ARID5B, ARIH1, ARIH2, ARL2BP, ARL4D, ARL5B, ARL8A, ARL8B, ARLN, ARNT2, ARPP19, ARRDC3, ARRDC4, ARSJ, ASAP1, ASB13, ASCC2, ASCC3, ASNS, ASTE1, ASXL1, ATF6B, ATF7IP, ATG9A, ATP13A3, ATP1A1, ATP2B1, ATP5F1B, ATP6AP2, ATP6V1A, ATP6V1C1, ATP6V1F, ATP8B3, ATPAF1, ATXN1L, ATXN2L, AUP1, AURKB, AXL, B3GALNT2, B3GNT5, B4GALT4, B4GALT6, BACC1, BACH1, BACH2, BAHD1, BAMBI, BAP1, BAZ1A, BBS2, BCAR1, BCAR3, BCL9, BEND4, BICC1, BIN3, BIRC2, BIRC3, BIRC6, BIVM-ERCC5, BLCAP, BLM, BLNK, BLTP2, BLTP3A, BPTF, BRAF, BRD1, BRD3, BRD4, BRI3BP, BRWD1, BSG, BTG2, BUB3, BUD13, BUD31, BZW2, C17orf75, C19orf47, C1S, C2CD3, C2CD5, C3orf38, C3orf52, C4orf46, C5orf24, C6orf136, C8orf58, C9orf40, CACNG8, CACUL1, CADM1, CALCOCO2, CALU, CAND1, CAPN1, CARNMT1, CASP3, CASP4, CASP8AP2, CATSPERB, CBFA2T2, CBLL1, CBR4, CBS, CBX5, CCDC174, CCDC47, CCDC71L, CCNA2, CCNB1, CCND1, CCNE2, CCNF, CCNJ, CCNT2, CCNY, CCR5, CCSER1, CCT3, CCT8, CD37, CD80, CDC25A, CDC27, CDC42SE1, CDC42SE2, CDC45, CDC6, CDCA7L, CDCA8, CDIN1, CDK12, CDK13, CDK4, CDKN1A, CDR2, CDT1, CDV3, CEBPB, CELF1, CELSR3, CEMIP2, CEP120, CEP290, CEP41, CEP97, CERS2, CERS4, CFL2, CHCHD10, CHD1, CHD3, CHD5, CHD7, CHEK1, CHPF2, CHST1, CHTF8, CIC, CISH, CIZ1, CKAP4, CLDN1, CLDN12, CLIC4, CLK1, CLN3, CLP1, CLTA, CMAS, CNIH1, CNKSR3, CNNM3, CNNM4, CNOT1, CNOT12, COA7, COIL, COL12A1, COL18A1, COL1A1, COL1A2, COL3A1, COPB1, COPS6, COQ10B, CORO1C, COX10, COX14, COX4I1, COX8A, CPD, CPNE1, CPSF1, CPSF7, CRAMP1, CREBBP, CREBRF, CRY2, CRYBG3, CSDE1, CSF1, CSK, CSNK1A1, CSNK1E, CSNK1G1, CSNK1G2, CSNK2A1, CSNK2A2, CTDP1, CTHRC1, CTPS1, CTPS2, CTR9, CTSC, CTSL, CUX1, CXCL5, CXCR4, CYB561A3, CYB5R1, CYP20A1, CYRIB, DAP3, DBF4, DCAF15, DCAF16, DCUN1D4, DDA1, DDAH1, DDB1, DDX28, DDX3X, DDX52, DDX6, DEDD, DEGS1, DENND11, DENND4B, DENND5B, DEPDC1, DERL1, DFFA, DGKD, DHCR24, DHCR7, DHX34, DHX57, DHX9, DIAPH1, DIAPH2, DICER1, DIP2A, DIPK1B, DLAT, DLC1, DLGAP4, DLGAP5, DMD, DMKN, DMWD, DNAH1, DNAH7, DNAJA1, DNAJA2, DNAJB1, DNAJB11, DNASE1, DNM1L, DNTTIP2, DOCK7, DOLK, DOT1L, DPF2, DPM2, DPP7, DPP9, DPYSL5, DSC3, DST, DUSP2, DUSP22, DUSP7, DVL3, DYNC1H1, DYRK2, E2F2, E2F3, E2F4, E2F5, E2F6, EBAG9, EDEM2, EDEM3, EDN1, EEA1, EEF2, EGLN3, EGR1, EHD4, EHMT1, EIF1, EIF1AD, EIF2S3, EIF3B, EIF3K, EIF4E2, EIF4EBP1, EIF4EBP2, EIF4G1, EIF4G2, ELAVL1, ELF2, ELF4, ELK4, ELOVL4, ELOVL5, ELOVL7, ELP1, EMC10, EMC4, EMD, EML2, EMP2, ENC1, ENO1, ENTREP3, EOGT, EP400, EPB41L4A, EPN2, EPRS1, ERC1, ERCC6, ERGIC2, ERLIN2, ERO1A, ERP29, ESPL1, ESR1, ESYT2, ETS1, ETV3, EXO1, EXTL3, EZH1, FADD, FADS1, FADS3, FAF2, FAM120B, FAM135A, FAM174A, FAM216A, FAM222B, FAM241A, FAR1, FARP2, FAT1, FAT3, FBL, FBN1, FBN2, FBRSL1, FBXL14, FBXL7, FBXO17, FBXO22, FBXO3, FBXO32, FBXO45, FBXO7, FCHO2, FER, FERRY3, FGD6, FGF1, FGFR1, FHIP2A, FHOD1, FIGN, FIGNL1, FIZ1, FKBP1A, FLAD1, FLNC, FNDC3A, FNIP2, FOXC2, FOXN2, FOXP1, FOXP2, FPGT, FRK, FSTL1, FTH1, FUCA1, FUS, FYCO1, FYN, FZD1, FZD3, G3BP1, GAA, GAD2, GALK1, GATA6, GATAD2B, GATM, GCLM, GDAP2, GDF11, GEMIN5, GET3, GFOD2, GGA3, GIGYF1, GINS4, GLCCI1, GLCE, GLG1, GLI2, GLMN, GLS, GMFG, GMNN, GMPPA, GMPPB, GNB1, GNB2, GNB4, GNG12, GNG5, GNL1, GOLT1B, GORASP2, GPATCH2, GPATCH8, GPD2, GPHN, GPR137, GPR137B, GPR157, GPR161, GPR4, GPR63, GPRC5A, GPSM2, GPX8, GRAMD1B, GREB1, GREB1L, GRHL2, GRPEL2, GSPT1, GSR, GTF2A1, GTF2B, GTF2E1, GTPBP2, GUCY1A1, GXYLT1, GYG1, H1-10, H2AX, H2AZ2, H2BC13, H2BC3, H4C4, H6PD, HAND1, HAPSTR1, HAUS1, HCFC1, HCN2, HDGF, HDX, HECTD1, HELB, HELLS, HELZ2, HERC1, HES1, HIC1, HIF1A, HIF1AN, HIP1, HIPK2, HM13, HMG20A, HMGA2, HMGCS1, HMGXB3, HNRNPA0, HNRNPF, HNRNPLL, HNRNPM, HNRNPUL1, HNRNPUL2, HOMER1, HOMER2, HOMEZ, HOOK1, HOXA10, HOXA7, HPN, HS6ST3, HSDL1, HSP90AA1, HSPA8, HSPB7, HUWE1, HYAL2, IARS1, ICOSLG, IDE, IFI44L, IFNLR1, IFT122, IGDCC3, IGDCC4, IGF1R, IGF2, IGF2BP1, IGF2BP3, IGFBP4, IGSF3, IL13, IL15, IL1R1, IMP4, INF2, ING1, INO80D, INPP4B, INPP5A, INPPL1, INSR, INTS12, INTS14, INTS6L, IP6K1, IPO9, IRGQ, IRS2, ISL1, IST1, ITGA8, ITGAV, ITGB8, ITM2C, ITPR3, ITPRID2, ITSN2, JAK1, JMJD1C, JMY, JPT1, JUNB, KANSL2, KARS1, KATNAL1, KBTBD2, KBTBD6, KBTBD8, KCNC4, KCTD10, KCTD12, KCTD17, KDELR1, KDELR2, KDM2A, KDM3B, KDM5B, KDM5C, KDM6A, KDM6B, KHDC1, KHSRP, KIAA0232, KIAA1549, KIAA1671, KIF13A, KIF2A, KIF2C, KLC2, KLF10, KLF12, KLF9, KLHDC3, KLHDC8B, KLHL15, KLHL36, KLHL42, KLHL5, KMT2A, KMT2B, KMT2C, KMT2D, KMT5B, KPNA2, KPNA5, KPNA6, KREMEN1, LAMC1, LAMP2, LARP4B, LASP1, LBR, LDB1, LDB2, LDLR, LEPROT, LETM1, LHFPL6, LHX1, LIMA1, LIMD1, LIMD2, LIN28B, LIN52, LIPH, LMBR1, LMBR1L, LPAR2, LRBA, LRFN4, LRIG2, LRIG3, LRP1, LRRC20, LRRC41, LRRC42, LRRC47, LRRC59, LRRC8A, LRRC8D, LTAP1, LUC7L, LYPD3, MACF1, MACIR, MAGI2, MAL2, MAML1, MAML3, MAN1A1, MAN2B1, MAP1B, MAP2K4, MAP2K7, MAP3K1, MAP3K2, MAP3K21, MAP4K3, MAP7D1, MAPK1, MAPK6, MAPK8, MAPKAP1, MAPRE1, MARCKS, MARCKSL1, MARK3, MARS2, MAST4, MAT2A, MATCAP1, MAX, MBD6, MBNL1, MBTPS1, MCAT, MCL1, MCM3, MDGA1, MDH2, MDM2, MDM4, MED13, MED13L, MED28, MED29, MEF2D, MELTF, METTL9, MEX3C, MEX3D, MFNG, MFSD8, MGA, MGAT1, MGAT4A, MGLL, MGRN1, MIB1, MICB, MID1, MIDEAS, MIDN, MIEF1, MLLT1, MLXIP, MMD, MN1, MNT, MOB1A, MOGS, MON2, MPL, MRNIP, MRPL43, MRPL51, MRPS18B, MRPS2, MRPS31, MRPS35, MRPS7, MSANTD2, MSH6, MSN, MTCL1, MTCL2, MTDH, MTF2, MTHFD2, MTOR, MTRF1, MTUS1, MTUS2, MVP, MYBBP1A, MYC, MYCBP2, MYDGF, MYO1E, MYO5A, MYO9B, NAA15, NAA20, NAA30, NAA40, NACA, NADK, NAP1L1, NBEAL2, NBPF3, NCOA1, NCOA3, NCOR2, NDC1, NDFIP2, NDST2, NECTIN2, NEDD4, NEDD4L, NEDD8, NELFE, NEMP1, NF1, NFAT5, NFIA, NFIC, NHERF1, NHLRC3, NHSL2, NHSL3, NIN, NIPA1, NIPAL1, NKAPD1, NLK, NME4, NME6, NNT, NOD1, NOL4L, NOLC1, NOP2, NPEPPS, NR1D2, NR2C1, NR2F2, NR4A1, NR4A2, NR6A1, NRARP, NRAS, NRP1, NSF, NUAK1, NUAK2, NUCKS1, NUMB, NUP153, NUP160, NUP205, NUP214, NUP58, NUP98, NUPR1, OAS1, OBSL1, OCLN, OGT, ONECUT2, ORC2, ORMDL2, OSTF1, OTUD4, OXA1L, OXSR1, PACS1, PAFAH1B1, PAGR1, PALD1, PANK2, PAPOLA, PARD6B, PARG, PARP9, PARS2, PARVA, PATL1, PAX3, PAXBP1, PAXX, PBRM1, PBX1, PBX2, PBX3, PCBP1, PCBP2, PCGF2, PCGF3, PCNA, PCNP, PCNX1, PCNX3, PCSK5, PCTP, PDE12, PDE3A, PDGFA, PDGFB, PDHX, PDIK1L, PDP2, PDPR, PDS5A, PEG10, PELO, PEX1, PEX19, PFKP, PFN1, PGAM5, PGAP6, PGM2L1, PGM3, PGRMC1, PHB1, PHF19, PHF21A, PHKA1, PHLDA3, PHLDB2, PHLPP1, PIEZO1, PIEZO2, PIGP, PIGT, PIK3C2B, PIM1, PIP5K1C, PISD, PITHD1, PITPNM3, PKIA, PKN3, PLA1A, PLAG1, PLAGL1, PLAGL2, PLCG1, PLCXD1, PLD3, PLEKHA1, PLEKHA8, PLK1, PLK2, PLOD2, PLXNA2, PLXND1, PMP22, PMPCB, PNO1, PNP, PNPLA8, PNRC1, POFUT3, POGK, POGZ, POLR1A, POLR2A, POLR2D, POLR2G, POM121C, POMGNT2, POMK, POMT2, POSTN, POU2F1, PPARD, PPIL4, PPM1G, PPP1CA, PPP1R11, PPP1R12A, PPP1R15A, PPP1R15B, PPP1R16B, PPP1R18, PPP2CA, PPP2CB, PPP2R1B, PPP4C, PRDM1, PRDM11, PRDM2, PRDM5, PRDX6, PREP, PREPL, PREX1, PRKACA, PRKAR1B, PRKAR2A, PRKDC, PRMT1, PRMT2IP, PROSER1, PROSER3, PRPF38B, PRPF8, PRR11, PRR13, PRR14L, PRR3, PRRC2C, PRRG4, PRSS21, PRSS22, PRTG, PRUNE1, PSMB7, PSMC3, PSMC4, PSMD12, PSME3, PSME4, PTAR1, PTBP1, PTBP2, PTBP3, PTCHD1, PTPN6, PTPRJ, PUF60, PUM2, PURA, PUS1, PXDN, PXK, PXT1, QRICH1, RAB10, RAB11A, RAB14, RAB22A, RAB35, RAB3GAP2, RAB3IP, RAB40C, RAB5B, RAB5C, RAB8B, RAC1, RACK1, RAD54B, RAD54L, RAD9A, RAE1, RALB, RALGAPA2, RALGAPB, RALY, RANBP2, RAP2C, RAPH1, RARA, RARS1, RASA1, RASGRP4, RASL10B, RASSF8, RB1CC1, RBBP5, RBBP6, RBFOX2, RBM12, RBM12B, RBM14, RBM18, RBM27, RBMS1, RBMX, RBPJ, RBSN, RDH10, RDX, REDIC1, REEP3, REV3L, REXO1, RFTN1, RFWD3, RFX5, RGL2, RGS16, RGS17, RHOB, RHOBTB3, RHOG, RIC1, RIMKLA, RIMKLB, RIMOC1, RIN3, RMND5A, RNASEH2B, RNF10, RNF111, RNF139, RNF145, RNF19A, RNF20, RNF213, RNF216, RNF217, RNF25, RNF26, RNF44, RNF6, RNFT1, RNH1, RNMT, RPAP1, RPL19, RPL22L1, RPL31, RPN1, RPN2, RPRD1A, RPRD1B, RPS29, RPS6, RPS6KB2, RPTOR, RPUSD2, RPUSD3, RRAGA, RREB1, RSBN1L, RTL8A, RTTN, RUFY3, RUNX1, S100PBP, SACK1G, SALL2, SALL3, SAMD10, SAMD9L, SAMM50, SASS6, SBF1, SBF2, SBNO1, SCAF1, SCAF8, SCAMP3, SCAND3, SCARA3, SCD, SCML1, SCYL1, SDC4, SDE2, SDF2, SDHAF2, SEC22C, SEC24B, SEC24C, SECISBP2, SEH1L, SELENOT, SEMA4C, SENP5, SERINC1, SERPINB9, SERPINH1, SERTAD2, SESN2, SESTD1, SETD1A, SETD1B, SF3A2, SF3B2, SF3B5, SFSWAP, SGO1, SH2B3, SH2D3A, SH2D3C, SH3TC1, SHCBP1, SHISA5, SHISAL2B, SHMT2, SIGMAR1, SIK1, SIM2, SIPA1, SKIL, SKP2, SLC10A7, SLC11A2, SLC15A3, SLC16A10, SLC16A11, SLC16A3, SLC16A9, SLC19A1, SLC19A2, SLC20A1, SLC25A13, SLC25A24, SLC25A27, SLC25A39, SLC27A4, SLC2A3, SLC30A6, SLC30A7, SLC31A2, SLC35A2, SLC35A4, SLC35D2, SLC35E3, SLC35F5, SLC35F6, SLC38A7, SLC39A9, SLC41A1, SLC41A2, SLC43A3, SLC44A2, SLC4A5, SLC4A7, SLC5A6, SLC61A1, SLC6A8, SLC6A9, SLC71A1, SLC75A1, SLC7A1, SLC8B1, SLCO5A1, SLK, SLMAP, SMAD2, SMAD3, SMAD7, SMARCAD1, SMARCC1, SMARCD1, SMCR8, SMG1, SMG5, SMG9, SMIM3, SMIM8, SMNDC1, SMPD4, SNF8, SNRK, SNRNP200, SNRPA, SNRPC, SNX16, SNX19, SNX25, SNX33, SOCS5, SOCS7, SON, SOWAHA, SOX12, SOX13, SOX5, SPATA2, SPCS3, SPEN, SPHK1, SPHK2, SPINDOC, SPRED2, SPRYD3, SPRYD4, SPRYD7, SPTBN1, SPTY2D1, SRD5A1, SREK1, SREK1IP1, SRF, SRGN, SRRD, SRRM2, SRSF10, SRSF3, SSH1, SSR1, ST14, ST6GAL1, STAG2, STARD4, STARD7, STAU1, STIM1, STIM2, STING1, STK36, STK40, STMP1, STOX2, STT3B, STX3, SUCO, SUZ12, SVIP, SYMPK, SYT16, SYT7, SZT2, TAB2, TAF5L, TAFA2, TANK, TAOK1, TAOK2, TAPBP, TARBP2, TBC1D12, TBC1D13, TBC1D25, TBC1D9B, TBCK, TBL1XR1, TBL2, TBX19, TCERG1, TCF20, TDP1, TEAD4, TENT2, TEPSIN, TET3, TEX2, TFAP4, TGDS, TGFB1I1, TGFBR1, TGFBR2, TGFBR3, TGM1, TGOLN2, THBS1, THEM6, THG1L, THNSL1, THOC2, THRA, THRAP3, TIE1, TIMM17B, TJP1, TK1, TLCD1, TLE1, TLE3, TLE4, TLE5, TLR4, TMBIM6, TMC5, TMCO6, TMED4, TMED5, TMED7-TICAM2, TMEM101, TMEM132B, TMEM135, TMEM138, TMEM147, TMEM167A, TMEM205, TMEM243, TMEM250, TMEM259, TMEM38A, TMEM41A, TMEM41B, TMEM43, TMEM63A, TMPPE, TMTC3, TNC, TNFRSF10B, TNFRSF11A, TNFSF9, TNK2, TNRC6A, TNRC6B, TOB2, TOMM20, TOMM40, TOP2A, TOPBP1, TOPORS, TP53, TP53BP1, TP53INP1, TPD52, TPD52L2, TPP2, TPT1, TRAK1, TRAM1, TRIB1, TRIB3, TRIM27, TRIM3, TRIM32, TRIM37, TRIM41, TRIM65, TRIM71, TRIO, TRIP13, TRMT1L, TSC22D3, TSG101, TSPAN11, TSPAN14, TSPAN3, TSPYL1, TSR1, TST, TTC17, TTI1, TTLL11, TTLL12, TTLL4, TTLL9, TUBB, TUBG1, TUBGCP3, TUBGCP6, TULP4, TUSC2, TUT4, TWIST2, TXLNA, TXLNG, TXNDC11, UBA6, UBAP2, UBE2D4, UBE2J1, UBE2K, UBE2O, UBE2R2, UBE2T, UBE2W, UBE4B, UBIAD1, UBN2, UBR1, UBR7, UBXN8, UFC1, UFL1, UGCG, ULK2, ULK3, UNC13B, UPF2, URB1, URGCP-MRPS24, USF3, USP10, USP22, USP24, USP36, USP38, USP42, UTP14A, UTP15, UTP25, UTP6, UTRN, UTY, VAMP2, VAMP3, VAPA, VAV2, VCF1, VCL, VEPH1, VEZF1, VEZT, VPS18, VPS25, VPS33A, VPS37C, VPS41, VPS54, VWF, WAC, WASF1, WASF2, WBP11, WDR37, WDR48, WDR55, WDR6, WDR7, WDR70, WDR77, WDR81, WDTC1, WEE1, WIPI1, WNK1, WNK2, WNT9A, XBP1, XIAP, XKR7, XPNPEP1, XPO1, XPO4, XPO6, XPO7, XPR1, XRCC6, XYLB, XYLT2, YAP1, YARS2, YIF1A, YIPF3, YLPM1, YME1L1, YOD1, YWHAE, YWHAG, YY1, ZBED4, ZBTB2, ZBTB21, ZBTB24, ZBTB26, ZBTB37, ZBTB39, ZBTB5, ZC3H13, ZC3HAV1, ZCCHC14, ZCCHC2, ZCCHC3, ZDHHC12, ZDHHC18, ZDHHC7, ZEB1, ZEB2, ZFAND3, ZFC3H1, ZFHX2, ZFHX3, ZFHX4, ZFP36, ZFP36L1, ZFR, ZFYVE1, ZFYVE26, ZHX1-C8orf76, ZMAT2, ZMYND8, ZNF142, ZNF200, ZNF24, ZNF280B, ZNF281, ZNF292, ZNF3, ZNF345, ZNF354B, ZNF362, ZNF385B, ZNF410, ZNF426, ZNF432, ZNF436, ZNF445, ZNF446, ZNF451, ZNF512B, ZNF516, ZNF521, ZNF526, ZNF551, ZNF567, ZNF57, ZNF587, ZNF589, ZNF619, ZNF623, ZNF644, ZNF691, ZNF704, ZNF710, ZNF740, ZNF746, ZNF763, ZNF768, ZNF792, ZNRF3, ZSCAN25, ZSWIM6
Column: oncotarget-08-96154-s004.xls-Targets-HG-IEN_vs_LG-IEN-Unnamed_5
Caption: were related to ‘microRNAs in cancer’, ‘proteoglycans in cancer’, ‘hepatitis B’ and ‘cell cycle’ (**Supplementary Table 4**)

Genes (290): AACS, ABHD3, ACIN1, ACSL1, ACSL3, ACSS1, ADAM9, ADCK1, ADNP, AGL, AGO1, AHNAK, AMMECR1L, ARPC2, ATF6, ATF7, ATN1, ATP2A2, AZIN1, B4GALT6, BCAT2, BCL9L, BCOR, BEND3, BICD2, BIRC3, BIRC6, BRAF, BRWD3, BZW2, C2CD5, C2orf42, CAND1, CANX, CCDC71L, CCND2, CCNI, CDC42EP2, CDCA2, CDK6, CEBPB, CIRBP, COL1A2, COL4A2, COPZ1, CRK, CRKL, CSE1L, CTNNB1, CUX1, CYTH2, DBT, DCAF15, DCBLD2, DCUN1D2, DDX42, DHCR24, DMTF1, DNAJB6, DOK3, DONSON, DPY19L4, DSG2, DTD2, EEIG1, EFHD2, EGR1, EIF1AD, EIF3B, EIF3I, EIF4G2, ENAH, ENTPD5, ESR1, EXOC5, FAM184A, FLRT2, FN3KRP, FNIP2, FOSL2, FOXN2, FTH1, FUBP3, GATAD2A, GBA1, GET1, GIGYF2, GMPPB, GNA13, GNPAT, GNPDA1, GOLGA7, GRWD1, H2AX, HIPK1, HLTF, HNRNPA2B1, HNRNPM, HNRNPU, HNRNPUL1, HSD17B12, IFFO2, IPO7, IPO8, IRF2BPL, IRS4, ITGA7, IVNS1ABP, JAK2, KIF7, KLF4, KLHL15, KMT2D, KNL1, KTI12, LMAN1, LPP, LRATD2, MARK3, MAVS, MCFD2, MDM4, MECP2, MGMT, MID1IP1, MIEF1, MIGA1, MKNK2, MOB3A, MPST, MRPL19, MRPL37, MRPL42, MSH6, MTDH, MTMR4, MTSS2, NASP, NEURL4, NFIC, NOL4L, NOTCH2, NOVA2, NSD1, NSD2, NUCKS1, OAT, OAZ1, OSBPL8, P4HB, PABPC3, PACS1, PAQR3, PCYT1A, PDHA1, PHC2, PHF12, PHF20L1, PI4KB, PIGG, PISD, PITPNM2, PKM, PLAGL2, PLOD2, POLR2A, POLR3A, PPP1CB, PPT2, PRKACA, PRKCA, PRLR, PRNP, PRRC2B, PSAP, PSMA2, PSME3, PTBP1, PTBP3, PTK2, PTPN11, PTPRZ1, PURB, PWWP2A, RABL6, RAC1, RAD21, RBCK1, RBM12, RGS5, RHBDF2, RIMOC1, RMND5A, RNF10, RPIA, RPL37, RPS6KA2, RRN3, RYBP, SATB1, SCAF4, SEL1L, SEMA7A, SETD1B, SFPQ, SIN3B, SKI, SLC19A2, SLC20A1, SLC49A3, SLC5A3, SLC7A11, SLC7A5, SOWAHC, SPATA2, SPEN, SRCAP, STAT1, STK35, STOML2, STON2, STX3, SYTL4, TAF4, TAF8, TARBP2, TARS1, TARS2, TBL1X, TBL1XR1, TCEAL9, TET3, TEX10, THAP12, TIA1, TIMP2, TJP1, TJP2, TLE1, TLX3, TMED10, TMEM33, TMEM70, TMOD2, TNFRSF10B, TNPO2, TNRC6B, TRAF5, TRAM2, TRIM44, TSC22D3, TTN, TTYH2, TUBD1, TXNRD1, UBE3C, UBXN2A, UCKL1, UGCG, UHRF1, UNC13A, URM1, USP38, USP44, VANGL1, VEGFA, VEZF1, VPS13B, WDFY1, WIZ, WWP1, XPO1, XPOT, YLPM1, YOD1, ZBTB34, ZBTB35, ZC3H11A, ZDHHC5, ZFHX3, ZFX, ZKSCAN1, ZKSCAN8, ZMAT3, ZNF148, ZNF219, ZNF367, ZNF462, ZNF513, ZNF638
Column: oncotarget-08-96154-s004.xls-Targets-HG-IEN_vs_LG-IEN-Unnamed_6
Caption: were related to ‘microRNAs in cancer’, ‘proteoglycans in cancer’, ‘hepatitis B’ and ‘cell cycle’ (**Supplementary Table 4**)

Genes (1201): AAK1, AASDHPPT, ABAT, ABCC4, ABHD16A, ACAP2, ACOT7, ACOX1, ACTR2, ACVR2A, ADAM10, ADAMTS20, ADAR, ADH5, ADNP2, AFF4, AGL, AGO4, AGRN, AGTR1, AHNAK, AHRR, AICDA, AIFM1, AIMP1, AKAP11, AKR1C3, AKR7A2, AKT3, ALDH1A2, ALDH3A2, ALDH5A1, ALDH9A1, AMIGO2, ANAPC16, ANKFY1, ANKHD1, ANKRD12, ANKRD31, ANKRD40, ANPEP, ANTXR1, ANTXR2, ANXA2, AP1G1, AP1S2, APAF1, APC, ARFGEF2, ARFIP1, ARFIP2, ARGLU1, ARHGEF6, ARID2, ARL10, ARL15, ARL5A, ARL5B, ARL6IP5, ARL8B, ARLN, ARMC2, ARPC3, ARRB2, ASAP1, ASB6, ASF1A, ASNS, ASPH, ASXL1, ATAD1, ATAD2, ATF7, ATG14, ATG3, ATL2, ATP13A1, ATP13A3, ATP2B1, ATP5F1B, ATP5F1D, ATP6V1C1, ATP6V1G1, ATP6V1H, ATPAF1, ATRX, ATXN10, ATXN7L3B, AURKA, AURKB, AXL, AZI2, B4GALT1, BACH1, BAG5, BAZ1B, BCAT1, BCCIP, BCL2, BCL6, BCL7C, BCORL1, BEND4, BET1, BIRC3, BLOC1S6, BPNT2, BRI3BP, BRIP1, BRIX1, BRPF3, BRWD1, BRWD3, BTBD1, BTBD7, BTN2A2, BUD31, C1GALT1, C3orf18, C5orf24, C9orf78, CAB39, CAB39L, CALU, CAND1, CARD10, CARD11, CARHSP1, CARS1, CARS2, CAT, CBFB, CBR4, CCDC126, CCDC137, CCDC82, CCL2, CCN1, CCND1, CCNI, CCR9, CCT2, CD109, CD274, CD36, CD68, CD81, CDC40, CDC42BPB, CDC42EP3, CDC42EP4, CDC42SE2, CDC73, CDCA7, CDH13, CDH2, CDH6, CDK2, CDK4, CDK5, CDK5RAP3, CDKN1A, CDKN2A, CEBPB, CENPN, CEP170, CEP41, CEP55, CEP57, CEP83, CEPT1, CERS6, CFL2, CFLAR, CHAF1A, CHAF1B, CHD6, CHD8, CHD9, CHRAC1, CHST15, CHTOP, CIAO1, CIAO2B, CIAPIN1, CISD2, CKAP5, CLCN3, CLDN1, CLGN, CLIC4, CLINT1, CLIP1, CLNS1A, CLTA, CLTC, CMSS1, CNDP2, CNIH1, CNNM3, CNOT1, CNOT10, CNOT12, CNOT9, COG2, COL1A2, COL4A2, COLGALT1, COPS2, COPS3, COQ10B, CORO1B, CPD, CPM, CPNE3, CPSF6, CPT1A, CRAT, CRLF3, CRY2, CSDE1, CSE1L, CSF1R, CSNK1A1, CSNK1A1L, CSRNP2, CTLA4, CTNNA1, CTNNB1, CTNNBL1, CTNND1, CTSA, CTTNBP2NL, CUL4B, CUTA, CUX1, CXCL8, CYB5A, CYFIP1, CYP2U1, CYP51A1, DAG1, DAZAP2, DBN1, DCAF10, DCAF7, DCLRE1C, DCP2, DCUN1D2, DDB2, DDHD1, DDIT4, DDRGK1, DDX10, DDX17, DDX39B, DEF8, DEGS1, DEK, DET1, DFFA, DHCR24, DHX15, DHX33, DHX40, DIAPH3, DIMT1, DIPK2A, DIS3L, DMD, DNAAF5, DNAJB1, DNAJB14, DNAJB9, DNAJC19, DNAJC2, DNMT1, DOCK10, DOCK4, DPH1, DPH6, DPP7, DPY19L1, DR1, DRAP1, DSEL, DSG2, DUSP10, DYNC2H1, E2F2, E2F3, ECI1, ECPAS, ECT2, EDEM1, EDEM3, EDIL3, EDN1, EEA1, EEF1A2, EEF1E1, EEF2, EEFSEC, EFR3A, EGFR, EIF2B2, EIF2B5, EIF3A, EIF3C, EIF3CL, EIF3E, EIF3F, EIF3G, EIF3J, EIF3L, EIF4A1, EIF4E2, EIF4G2, EIF5B, ELK3, ELMO1, EML4, EMP1, EMSY, EOGT, EPB41L2, EPG5, EPN2, EPRS1, EPSTI1, ERBIN, ERG28, ERGIC1, ERI1, ERLIN2, ERMP1, ESRRA, ETNK1, ETS1, EXOC2, EXOC3, EXOC7, EXOSC2, EXPH5, F2, F5, FADS1, FAM120A, FAM135A, FAM168A, FAM169A, FAM177A1, FAM199X, FAM216A, FAM3C, FAM76A, FAM76B, FAM91A1, FAR1, FASTKD1, FBN1, FBXL5, FBXO11, FBXO33, FBXO5, FCHSD2, FDFT1, FEM1C, FERMT3, FGF2, FGF7, FGF9, FGR, FIP1L1, FITM2, FKBP3, FLI1, FLNA, FLNB, FLT1, FMC1-LUC7L2, FMNL2, FMNL3, FNDC3B, FOSL2, FOXK1, FOXO1, FOXO3, FRK, FRY, FSTL1, FUBP1, FUBP3, FUS, GABARAPL1, GANAB, GAPDH, GAPVD1, GAR1, GATM, GCFC2, GCLC, GCSAM, GDAP2, GEMIN5, GET1, GFOD1, GFPT1, GHITM, GLB1, GLG1, GLIPR1, GLIPR2, GMNN, GMPPA, GMPS, GNA13, GNAS, GNB4, GNG12, GNL3L, GNPNAT1, GNS, GOLM1, GOLPH3, GOLT1B, GPAM, GPBP1, GPD1L, GPM6B, GPR160, GPT2, GREB1L, GRPEL1, GSK3B, GTPBP3, GTPBP4, GXYLT1, GYG1, H2BC1, H2BC12, HADHB, HAL, HAPSTR1, HAUS1, HAX1, HBP1, HCFC2, HDHD2, HDHD5, HEBP1, HECTD1, HERC4, HIVEP2, HK2, HLA-DPA1, HNRNPA3, HOMEZ, HP1BP3, HSD17B12, HSD17B7, HSDL1, HSPA13, HSPA4L, HTRA1, ICAM1, IER2, IER3IP1, IFT25, IFT38, IGF2, IGF2R, IKBIP, IKBKE, IL10, IL13RA1, IL16, IL17RB, IL1B, IL23R, IL6, IL6R, IL6ST, IL7, INA, INKA2, INPP5D, INPP5F, INTS10, INTS4, INTS6, INTS7, INTS8, IPCEF1, IPO8, IRF2BP2, IRS2, ITGB1, ITGB4, ITGB5, IVNS1ABP, JADE1, JARID2, JCAD, JCHAIN, JKAMP, JPT1, JUNB, JUP, KANK2, KANSL1, KAT2A, KAT6A, KATNAL1, KBTBD2, KCNK1, KCNN3, KCTD3, KDM1A, KDM3A, KDM4C, KIAA0040, KIF14, KIF22, KIF3A, KIFC2, KLHL42, KLHL5, KLHL8, KRAS, KRCC1, KRT6B, KRT80, KSR1, KYAT3, KYNU, L2HGDH, LARP1, LARS1, LATS2, LCLAT1, LCORL, LDAH, LDLRAP1, LDOC1, LEMD3, LEPR, LEPROT, LHFPL2, LIN7C, LMO4, LNPK, LNX2, LONP2, LOX, LPGAT1, LPL, LRCH1, LRIF1, LRP1B, LRRC40, LRRC57, LRRC59, LRRC8D, LSM14A, LSM3, LTAP1, LTBP4, LTN1, LUC7L3, LUZP1, LY6K, LY75, LYSMD3, MACROH2A1, MAFB, MAN1A2, MAP3K10, MAP3K14, MAP3K4, MAPK14, MAPK8IP3, MARCKS, MARF1, MARK2, MASTL, MAT2B, MATR3, MAVS, MBLAC2, MBNL3, MCAM, MCM10, MCM8, MCTP1, MDM2, MECP2, MECR, MED12, MED13L, MEF2A, MEIS1, MEST, MET, METAP2, MEX3A, MEX3C, MFF, MFSD6, MGMT, MGST2, MIA2, MICB, MIDN, MIER1, MINAR2, MITF, MKRN1, MLH1, MMS22L, MMUT, MOB1A, MORC3, MOSPD2, MOV10, MPLKIP, MPP2, MPZL1, MRPL16, MRPL18, MRPS18C, MRPS27, MRPS34, MRS2, MSH2, MSH6, MSI2, MSL3, MTAP, MTFMT, MTHFD2, MTNAP1, MTPN, MTREX, MUS81, MXD3, MYB, MYBL1, MYD88, MYG1, MYLK, MYO10, MYO19, MYO1D, MYO1E, MYO6, NAA25, NAA50, NAMPT, NAPEPLD, NARS1, NASP, NCAPD2, NCAPG, NCKAP1, NDUFA8, NDUFAF2, NEMP1, NES, NEU1, NEUROG1, NFATC2IP, NFIA, NFIB, NFKB1, NFYC, NGDN, NHERF2, NIPBL, NKX3-1, NMD3, NOB1, NOLC1, NOP58, NOS3, NOTCH2, NOVA1, NR2C2, NR3C1, NSA2, NSD3, NSMCE3, NSUN5, NT5DC1, NT5E, NUAK2, NUCKS1, NUP153, NUP155, NUP160, NUP42, NUP62, OBSCN, OGFOD1, OLR1, OPTN, OSBPL10, OSBPL9, OSTM1, OTULIN, OXCT1, OXNAD1, P3H3, PACSIN2, PACSIN3, PAICS, PAK2, PAK5, PALD1, PALLD, PALS1, PAM16, PANK3, PAPOLA, PARP14, PAWR, PAXBP1, PAXX, PBK, PBRM1, PCCB, PCDH9, PCGF5, PCK2, PCNT, PCNX1, PCYOX1, PDAP1, PDCD10, PDCD11, PDCD4, PDE12, PDE3A, PDK1, PDLIM5, PDPR, PEBP1, PELI1, PFDN4, PFKP, PGRMC2, PHACTR2, PHC2, PHF14, PHF6, PHGDH, PICALM, PIK3R1, PISD, PKIA, PKN2, PLAUR, PLEKHA5, PLEKHB2, PLK1, PLS1, PLXND1, PMP22, PNPLA4, PNPLA8, PNPT1, PODXL, POGLUT2, POGLUT3, POLE3, POLE4, POLH, POLR1B, POLR1G, POLR2C, PPAT, PPFIBP1, PPIL2, PPL, PPM1A, PPM1D, PPM1G, PPM1K, PPP1CB, PPP1CC, PPP1R3D, PPP2CB, PPP2R2A, PPP5C, PPP6C, PPTC7, PRAF2, PRKAR1A, PRKAR2A, PRKCI, PRKDC, PRRG1, PRSS21, PSAT1, PSEN1, PSIP1, PSKH1, PSMA5, PSME3, PSME4, PSMG1, PSPH, PTBP3, PTMS, PTPN12, PTPRJ, PUS7, PYGL, QPCTL, QRICH1, QSER1, RAB10, RAB11FIP2, RAB14, RAB21, RAB23, RAB27B, RAB2A, RAB30, RAB34, RAB3GAP1, RAB5C, RAB6A, RAB6C, RABGAP1, RABGGTA, RAC1, RAD1, RAD23B, RAI14, RANBP9, RAP1B, RAP2A, RAPGEF2, RARS1, RASA2, RBAK, RBM12, RBM15B, RBM22, RBM42, RBM47, RBPJ, RC3H2, RCCD1, RCN2, RCOR1, RDH13, REL, RELA, RETSAT, RFK, RGL1, RHEB, RHOA, RICTOR, RIF1, RING1, RIOK2, RNF111, RNF145, RNF166, RNF19A, RNF2, RNF213, RNF44, RNF8, RNGTT, RNH1, RO60, RORA, RP2, RPAP1, RPL39, RPRD1A, RPS20, RPS6KA3, RPS6KA5, RRAGA, RREB1, RRM2, RSBN1L, RSF1, RTF2, RTN3, S100A11, S1PR1, SAAL1, SACM1L, SAP30L, SASH3, SCAMP1, SCD, SDCBP, SEC11C, SEC24B, SECISBP2, SEL1L3, SELE, SERTAD2, SETD7, SETMAR, SFT2D1, SFT2D2, SFXN1, SGK3, SGPL1, SH3BP4, SH3PXD2A, SHC1, SHOC2, SIKE1, SIN3A, SIN3B, SKI, SKIC3, SLA, SLBP, SLC11A2, SLC12A4, SLC1A5, SLC20A1, SLC25A16, SLC25A19, SLC25A40, SLC25A43, SLC27A2, SLC30A1, SLC30A7, SLC33A1, SLC35A1, SLC35A5, SLC35F2, SLC35F5, SLC35F6, SLC38A1, SLC38A2, SLC38A5, SLC39A14, SLC39A6, SLC61A1, SLC71A2, SLC7A1, SLC7A11, SLMAP, SMAD1, SMAD2, SMAD3, SMAD4, SMAD5, SMARCA4, SMARCD2, SMARCE1, SMNDC1, SNAP23, SNAP29, SNTB2, SNX29, SNX6, SOCS1, SOCS5, SOD1, SOX1, SOX10, SOX11, SOX6, SOX9, SP1, SPARC, SPCS1, SPECC1, SPI1, SPIN1, SPTSSA, SRPK2, SRSF2, SSH2, SSX2IP, ST6GAL1, STAG2, STAT1, STAT3, STIM1, STIP1, STK17A, STK24, STK38, STRBP, STRN, STRN3, STX5, STXBP2, SUMO3, SUPT5H, SUZ12, SYNE2, SYNRG, SYPL1, TAB2, TACSTD2, TADA2B, TAF5L, TAOK3, TBC1D14, TBC1D15, TBC1D20, TBC1D8B, TBCA, TCEA1, TCF12, TCF4, TEAD1, TECPR1, TECPR2, TET3, TEX19, TFCP2, TFPI, TGM2, THBS1, THOC7, TIMM13, TIMM8A, TJP1, TLE4, TM6SF1, TM9SF3, TMBIM6, TMED7, TMED7-TICAM2, TMEM14C, TMEM167A, TMEM245, TMEM250, TMEM33, TMEM41A, TMEM69, TMOD3, TMPO, TMT1A, TMTC3, TMX1, TMX3, TNF, TNFAIP2, TNFRSF10A, TNFRSF10B, TNKS, TNPO1, TOB1, TOMM20, TOMM34, TP53INP1, TP63, TPBG, TPD52, TPP2, TPRKB, TRAF3, TRAK1, TRAM1, TRAPPC13, TRIM24, TRIM32, TRIO, TRIP11, TRIP13, TRMT1, TRMT112, TRMT1L, TRPS1, TSC22D2, TSHZ3, TSLIG3B, TSPAN14, TSPAN3, TTF1, TUBA1B, TUBB4B, TWF1, TXN, TXNDC11, TXNDC12, TXNDC15, TXNRD1, TYSND1, UAP1, UBA2, UBA3, UBE2D2, UBE2D3, UBE2H, UBE2J1, UBE2J2, UBE2V2, UBQLN1, UBQLN2, UBR4, UBTD2, UBXN1, UBXN2B, UCK2, UFL1, UGDH, UGT8, UMAD1, UPF2, UQCRB, UQCRFS1, USO1, USP12, USP14, USP33, USPL1, UTP14C, VAMP1, VAMP3, VANGL1, VAV2, VBP1, VCAM1, VCPIP1, VEZF1, VMA21, VPS18, VPS35L, VPS36, VPS4B, VTI1A, WASHC5, WBP1L, WDFY1, WDFY3, WDR11, WDR76, WEE1, WIPI2, WNT5A, WWC1, XAF1, XIAP, XPC, XPO1, XRN1, YARS1, YBX3, YME1L1, YOD1, YWHAE, YWHAZ, ZBTB18, ZBTB34, ZBTB38, ZBTB43, ZBTB5, ZC2HC1C, ZFP36, ZFP36L2, ZIC3, ZKSCAN1, ZKSCAN5, ZNF207, ZNF217, ZNF248, ZNF254, ZNF257, ZNF260, ZNF267, ZNF273, ZNF28, ZNF3, ZNF37A, ZNF384, ZNF431, ZNF493, ZNF507, ZNF561, ZNF600, ZNF605, ZNF611, ZNF639, ZNF644, ZNF652, ZNF664, ZNF680, ZNF701, ZNF703, ZNF749, ZNF770, ZNF83, ZNRD2
Column: oncotarget-08-96154-s004.xls-Targets-HG-IEN_vs_LG-IEN-Unnamed_7; oncotarget-08-96154-s004.xls-Targets-HG-IEN_vs_NM-Unnamed_4
Caption: were related to ‘microRNAs in cancer’, ‘proteoglycans in cancer’, ‘hepatitis B’ and ‘cell cycle’ (**Supplementary Table 4**)

Paper: PMC5707088 (part 3 of 17)
